Paper: PMC11268195
Gene lists read by software from the paper's tables and supplementary files (Rummagene). Names were converted to human gene symbols, whatever the organism studied; row order is not kept.

Column: mmc2.pdf-2-Unnamed_2
Genes (25): ANLN ATAD2 AURKA CCNB1 CCT3 CCT6A CDC20 CDK1 CDKN3 CENPH CENPK CENPW CEP55 CHEK1 CMSS1 CTPS1 DEPDC1 DEPDC1B DLGAP5 DNMT1 DTL E2F8 EZH2 FAM216A FANCI

Column: mmc2.pdf-2-Unnamed_4
Genes (24): GMNN HAUS6 HELLS KIF14 KIF18A KIF18B KIF20A KIF4A KPNA2 LEO1 MAD2L1 MCM3 MCM7 MELK MGME1 MIS18A NCAPG NCAPH NDC1 NDC80 NEK2 NUF2 NUSAP1 OIP5

Column: mmc2.pdf-2-Unnamed_6
Genes (23): PFAS PRC1 PRMT3 RAD51AP1 RFC4 RPP40 RRM1 RRM2 RUVBL1 SDHAF3 SKP2 SLC25A33 SMC2 SPAG5 SPDL1 TIPIN TK1 TMEM97 TOP2A TRIP13 TTK ZNF367 ZWILCH
